Paper: PMC6401619
Source: Rummagene, which extracts columns of genes from supplementary tables. Genes are given as human symbols even where the study used another organism, and not in the table's order.

Column: fphys-10-00126.nxml--Symbol
Caption: with eukaryotic initiation and translation factors involved in protein synthesis of unreported data (see **Table 2**)  Expression of eukaryotic translation elongation and initiation factors list obtained from an RNAseq dataset of breast muscle tissue (from Bottje et al., 2017a) showing log2 high feed efficiency – log2 low feed efficiency (M), the gene symbol and the gene nameEEF1A1EIF6EIF4A2EIF2AK2EIF2AK3EIF3HEIF3EEIF3MEIF2AK1EIF4HEIF3LEIF4A3EIF4ENIF1EIF2S3EIF3AEEF1AKMT1EEF2EIF2B5EIF4EEIF3IEIF4G2EIF5A2EIF2B1EIF4E3EIF1BEIF3BEIF2DEIF3FCTIFEIF4E2EIF2AK4HBS1LEIF4G3TPT1EIF1AYEIF1EIF3DEIF2B2EIF4G1EEF1DEIF2B3MTO1EIF5EIF2B4TMA16EIF2AEIF2S1EIF5BEEF1B2EIF3JMTIF2EIF4EBP1MTIF3MTRF1MSS51MTRF1L
Genes (56): EEF1D, EEF1B2, EIF1, EIF2AK2, TMA16, MTIF2, EIF3I, EIF1AY, TPT1, EIF2S1, EIF3L, EIF4ENIF1, EIF4EBP1, EEF1A1, EIF3M, HBS1L, EIF3D, EIF4E2, MTRF1L, EIF3E, EEF1AKMT1, EIF2B1, EIF5B, EIF6, EIF5A2, EIF4E, EIF2AK3, EIF2S3, EIF4H, CTIF, EIF3B, EIF1B, EIF5, EIF2B4, MSS51, EIF4A3, EIF2B3, EIF4G3, EIF4E3, MTO1, EIF3J, EIF3F, EIF2D, EIF2AK1, EIF3A, MTRF1, EIF3H, EIF4G2, EIF4A2, EEF2, EIF2B5, EIF2B2, EIF2A, EIF2AK4, EIF4G1, MTIF3
